Paper: PMC11837901
Source: Rummagene, which extracts columns of genes from supplementary tables. Genes are given as human symbols even where the study used another organism, and not in the table's order.

Column: ijo-66-03-05723.nxml-Table_I-Gene
Genes (6): MMP9 CSF1R MAFB TBP ITGAM CD14
